Paper: PMC7584607
Source: Rummagene, which extracts columns of genes from supplementary tables. Genes are given as human symbols even where the study used another organism, and not in the table's order.

Column: 41419_2020_Article_3123.nxml--Gene
Caption: method was used to calculate the mRNA levels. The primers are list in Table **1**  Primers for real-time PCRCLCF1CCL2IL-6CCL7TGFB1IL-10CNTFIL-1αNGFCD40CXCL14LIFOSMIL-19IFNAR1BAFFIFNAR2ALK-7CCL1β-actinmiR-30a-5pU6GLUT3HK2PDK1
Genes (20): IL6, LIF, CXCL14, CCL7, CLCF1, TGFB1, IFNAR1, SLC2A3, PDK1, TNFSF13B, NGF, CCL2, IL10, CCL1, IFNAR2, HK2, CD40, ACVR1C, OSM, CNTF
